Paper: PMC5172227
Gene lists read by software from the paper's tables and supplementary files (Rummagene). Names were converted to human gene symbols, whatever the organism studied; row order is not kept.

Column: ncomms13887-s2.xlsx-Bioinformatics-Unnamed_0
Caption: Supplementary Data 1Bioinformatics of genes derived from the screen including siRNA specifications. Genes are listed by HUGO Gene Nomenclature Committee (HGNC) gene name (GENE SYMBOL) and full name (DESCRIPTION). UniProt summaries (UniProtKB_SUMMARY) provide basic information on gene function. Genes encoding regulators of mRNA splicing are marked by asterisks. siRNAs are listed with manufacturer's identifier (Ambion siRNA IDs) including siRNA sequences. KIF23 was targeted by only a single siRNA in the screen, but all phenotypes were reproduced in at least three replicates with two additional siRNAs (Ambion siRNA IDs s18198 and s18199)
Genes (28): ANAPC2, ANAPC4, ANLN, AURKA, AURKB, CDC27, CDCA5, CDCA8, CENPE, CENPK, CEP192, CKAP5, DYNC1H1, ESPL1, HAUS3, KIF11, KIF23, KIF2A, NUF2, PAFAH1B1, PINK1, PLK1, PLK4, PPP1CB, PRC1, SGO1, TPX2, WEE1

Column: ncomms13887-s4.xlsx-Statistics_for_LR-Unnamed_0; ncomms13887-s3.xlsx-siRNA_info_and_LR_scores-Unnamed_0
Caption: Supplementary Data 3Statistical information on all data derived by LR analysis. The dataset is colour-coded into three sections: Blue shows general information including target gene, siRNA, feature type, and replicate number. Green shows basic statistics of individual siRNAs including sample size, mean of population (mean), standard deviation (STD), standard error of the mean (SEM), interquartile range (IQR), lower confidence interval (Dl lower), upper confidence interval (Cl upper), Kolmogorov-Smirnov test (H) and its P-values (P). Red shows effect size for siRNAs with respect to controls including Hedges' g, Area under ROC curve (AUC), and p-values with respect to controls calculated by MannWhitney U test
Genes (47): ANAPC2, ANAPC4, ANLN, AURKA, AURKB, BUD31, CDC27, CDC5L, CDCA5, CDCA8, CENPE, CENPK, CEP192, CKAP5, DYNC1H1, EFTUD2, ESPL1, HAUS3, IK, KIF11, KIF23, KIF2A, LSM2, MFAP1, NUF2, PAFAH1B1, PCF11, PINK1, PLK1, PLK4, PPP1CB, PRC1, PRPF8, SF3B5, SGO1, SLU7, SMU1, SNRNP200, SNRPF, SNU13, SNW1, SON, SRSF1, TPX2, U2AF1, USPL1, WEE1
